Paper: PMC11825862
Gene lists read by software from the paper's tables and supplementary files (Rummagene). Names were converted to human gene symbols, whatever the organism studied; row order is not kept.

Column: 42003_2025_7625_MOESM1_ESM.pdf-3-Corresponding
Genes (9): APOL1, CD248, CRISP3, LAMC2, MMP10, PTHLH, S100A4, TFF3, TM4SF1
